Source: Rummagene, which extracts columns of genes from supplementary tables. Genes are given as human symbols even where the study used another organism, and not in the table's order.

Genes (151): ABLIM3 ACTN1 AHCYL1 ALCAM ANXA7 APEX1 ARB2A ASCL1 ATP1B4 ATP5MC1 BCL2 BDNF BEND4 BHLHE22 BNC2 CALD1 CAMK1D CCDC24 CCNA2 CDC6 CHUK CLSTN1 CLTC CNTN6 CREB1 CTNNB1 CXCL9 DHFR DIO1 DIO2 DIO3 DLG2 DNAI1 E2F1 ELK4 ELMO3 EML1 EP300 FAM219A FEZF2 FSHB GABRA1 GABRG2 GARIN1B GGN GH1 GH2 GPC4 GPR27 GREM2 HCN2 HDAC1 HDAC2 HIVEP1 HNRNPA0 HOXA9 HOXB4 HOXB5 HOXB7 HOXB8 HOXD12 HOXD8 HPN HR IARS1 ID2 IGSF22 JADE1 JMJD1C KLHL13 KPNA2 L1CAM LHB LHFPL1 MAN1C1 MAP2K5 MCM3 MNT MYBPC1 MYF5 MYO18A NCAM1 NECAB3 NEUROD6 NEUROG1 NKX2-1 NOL4 NPM3 NR1D1 NRG1 NRGN NUCLEOLIN OLFM2 OSBPL7 PAK1IP1 PAPPA PAX2 PAXIP1 PDZD7 PIK3R3 POU2AF1 POU4F3 PPM1A PPP2R2B PRL PTCH1 PTF1A PUM2 PURA RARB RB1 RBM39 RELCH RERG RGS12 RHOBTB1 RHOQ RNF220 RPLP2 RSBN1 SERINC1 SFXN3 SH3GL3 SLC25A28 SLC5A5 SMAD3 SP6 SRPK2 SUPT16H TAF5 TANK TCF7L2 TEK TERT TG TGFB1 TIA1 TLE4 TMEM255A TMTC2 TNF TPO TRERF1 TSHB TSPAN2 TWIST1 UNK WBP2 WNT4 WT1 ZNF385B
Column: bjc2016426x9.xlsx-Sheet1-Supplementary_Table_S8_Differential_expression_analysis_results_for_the_154_genes_from_the_PAX8_pathway_profiled_in_the_HeyA8_cell_line; bjc2016426x10.xlsx-Sheet1-Supplementary_Table_S9_Differential_expression_analysis_results_for_the_154_genes_from_the_PAX8_pathway_profiled_in_the_IGROV1_cell_line
Caption: Click here for additional data file

Genes (54): ANXA7 APEX1 ASCL1 BCL2 CCNA2 CDC6 CHUK CLSTN1 CREB1 CTNNB1 CXCL9 DHFR DIO1 DIO3 E2F1 EP300 FSHB GH1 GH2 HCN2 HDAC1 HDAC2 ID2 JADE1 KPNA2 L1CAM LHB MCM3 NCAM1 NKX2-1 NUCLEOLIN PAX2 PAXIP1 PKM POU2AF1 PRL PTF1A RB1 RPLP2 RSBN1 SERINC1 SLC5A5 SMAD3 TERT TG TGFB1 TLE4 TMA16 TNF TPO TSHB UNK WBP2 WT1
Column: bjc2016426x3.xlsx-Sheet1-Supplementary_Table_S2_55_additional_PAX8-interacting_genes_from_the_Ingenuity_Target_Explorer
Caption: Click here for additional data file

Genes (104): ABLIM3 ACTN1 AHCYL1 ALCAM ARB2A ATP1B4 ATP5MC1 BDNF BEND4 BHLHE22 BNC2 CALD1 CAMK1D CCDC24 CFAP20 CLTC CNTN6 DIO2 DLG2 DNAI1 ELK4 ELMO3 EML1 FAM219A FEZF2 GABRA1 GABRG2 GARIN1B GGN GPC4 GPR27 GREM2 HIVEP1 HNRNPA0 HOXA9 HOXB4 HOXB5 HOXB7 HOXB8 HOXD12 HOXD8 HPN HR IARS1 IGSF22 JMJD1C KLHL13 LHFPL1 LRMDA LRRC74A LUC7L3 MAN1C1 MAP2K5 METTL26 MNT MYBPC1 MYF5 MYO18A NECAB3 NEUROD6 NEUROG1 NOL4 NPM3 NR1D1 NRG1 NRGN OLFM2 OSBPL7 PAK1IP1 PAPPA PDZD7 PIK3R3 POU4F3 PPM1A PPP2R2B PTCH1 PUM2 PURA RARB RBM39 RELCH RERG RGS12 RHOBTB1 RHOQ RNF220 SFXN3 SH3GL3 SLC25A28 SP6 SRPK2 SUPT16H TAF5 TANK TCF7L2 TEK TIA1 TMEM255A TMTC2 TRERF1 TSPAN2 TWIST1 WNT4 ZNF385B
Column: bjc2016426x2.xlsx-Sheet1-Supplementary_Table_S1_106_PAX8_target_genes_from_MSigDB_sharing_the_V_PAX8_B_TRANSFAC_motifa
Caption: Click here for additional data file

Genes (30): ANXA7 BCL2 CCNA2 CDC6 CHUK CLSTN1 CXCL9 DHFR DIO1 DIO3 E2F1 EP300 FSHB HCN2 ID2 KPNA2 L1CAM LHB MCM3 NCAM1 NKX2-1 NUCLEOLIN PAX8 PRL SLC5A5 TERT TG TPO TSHB WT1
Column: bjc2016426x4.xlsx-Sheet1-Unnamed_2
Caption: Click here for additional data file

Genes (15): ATP5MC1 BNC2 HOXB4 HOXB5 HOXB7 HOXB8 HOXD12 HOXD8 NUCLEOLIN OSBPL7 SLC5A5 SP6 TERT TNF WNT4
Column: bjc2016426a.nxml--Gene; bjc2016426a.nxml--Unnamed_0
Caption: and SP6 in IGROV1 cells only, and TERT and OSBPL7 in HeyA8 cells only (**Table 3**)  Differential expression analysis results for the 15 PAX8 pathway genes within 1 Mb of a P<10−5 risk SNPaGeneTNFBNC2HOXB7NCLSP6HOXB5HOXB8ATP5G1WNT4HOXD8OSBPL7HOXB4SLC5A5HOXD12TERT

Paper: PMC5318969
